Paper: PMC12827483
Gene lists read by software from the paper's tables and supplementary files (Rummagene). Names were converted to human gene symbols, whatever the organism studied; row order is not kept.

Column: 41419_2025_8270_MOESM10_ESM.docx-0-Gene_name
Genes (8): ACTB EGLN1 HK2 LDHA PDK1 PKM SKA3 SLC2A3

Column: 41419_2025_8270_MOESM12_ESM.docx-0-SKA3_IP_MS_Screening_1
Genes (573): ABLIM1 ACTA1 ACTB ACTBL2 ACTG1 ACTG2 ACTN1 ACTN4 ACTR2 ACTR3 ADAM33 ADD1 ADD3 AGO2 AGR2 AHNAK AIFM1 AKR1C1 ALDH1A1 ALDH3A1 ALDH3A2 ALYREF ANO10 ANXA1 ANXA2 AP2A1 AP2A2 AP2B1 AP2M1 AP2S1 AP3B1 APC APCS APEX1 APLP1 ARHGAP18 ARHGEF2 ARMC8 ARMH4 ARPC1A ARPC1B ARPC2 ARPC3 ARPC4 ARPC5L ASH1L ASPH ATP2A2 ATP5F1A ATP5F1B ATP5F1C ATP5ME ATP5PB ATP5PD ATP5PF ATP5PO ATP6V0D1 ATP6V0D2 ATP6V1A ATP6V1B2 ATP6V1G1 ATXN2L AUP1 B2M BANF1 BASP1 BCLAF1 BRDT C11orf16 C11orf98 C19orf53 C1QBP C8orf33 CALD1 CALM3 CALML5 CANX CAPRIN1 CAPZA1 CAPZA2 CAPZB CASC3 CAV1 CAVIN1 CAVIN2 CCDC85A CCT8 CD109 CDC42 CDKN2AIP CDYL CENPV CFAP20 CFAP57 CFL1 CFL2 CHCHD1 CHLSN CIRBP CKAP4 CLEC17A CLINT1 CLTA CLTB CLTC CMC1 CNOT12 CNTN1 COL6A5 CORO1C COX4I1 COX5A COX5B COX6B1 COX6C COX7A2 CPSF7 CROCC2 CSRP1 CSTF1 CTBP2 CTNNA1 CTNNA2 CTNNB1 CTTN CXCL5 DAAM2 DARS1 DBN1 DCD DDB1 DDOST DDX1 DDX17 DDX21 DDX28 DDX3X DDX41 DDX5 DDX6 DECR1 DHX15 DHX9 DMTN DNAJA1 DNAJA3 DOCK5 DRG1 EBNA1BP2 EEF1B2 EEF1E1 EEF1G EEF2 EFHD2 EHMT2 EIF2S1 EIF2S2 EIF2S3B EIF3A EIF3B EIF3C EIF3D EIF3E EIF3F EIF3G EIF3H EIF3I EIF3J EIF3K EIF3L EIF3M EIF4A1 EIF4A3 EIF4E EIF4E2 EIF4G1 EIF5A EIF6 ELAVL1 ENO1 ERH ERLIN1 ERLIN2 EWSR1 EXOSC2 EXOSC5 EXOSC6 FAAP100 FAM120A FAM184B FANCB FAT1 FAU FBF1 FBL FGF2 FLII FLNA FLNB FLOT1 FMR1 FUS FXR1 G3BP1 G3BP2 G6PD GAPDH GGCX GLUD1 GLUD2 GNG12 GSR GSTO1 GTF2E1 H1-0 H1-10 H1-2 H1-3 H1-4 H1-5 H2BC13 H3-5 H4C1 HACD3 HADHA HADHB HNRNPA0 HNRNPA1 HNRNPA2B1 HNRNPA3 HNRNPAB HNRNPC HNRNPD HNRNPF HNRNPH1 HNRNPK HNRNPL HNRNPU HNRNPUL1 HP1BP3 HSD17B10 HSP90AB1 HSPA1A HSPA4 HSPA5 HSPA8 HSPA9 HSPB1 HSPD1 HSPE1 IDH3B IGF2BP1 IGF2BP3 IGFBP3 ILF2 ILF3 INF2 IQGAP1 ITPR1 JUP KCNB1 KCNIP3 KHDRBS1 KRT18 LACTB LASP1 LEMD3 LGALS3BP LIMA1 LIMCH1 LLPH LMO7 LRRC59 LRRFIP1 LRRFIP2 LSM12 LUC7L2 LUZP1 LYAR MACF1 MAGOH MAP1B MAP4 MBNL2 MCM3 MCM5 MCRIP1 MFSD2B MICAL3 MISP MKI67 MNDA MPRIP MRM3 MRPL14 MRPL18 MRPL53 MRPL54 MRPS10 MRPS17 MRPS18B MRPS23 MRPS28 MRPS31 MRPS7 MRTO4 MTDH MTFR1 MVP MYBBP1A MYH10 MYH14 MYH9 MYL1 MYL12A MYL6 MYL6B MYLK MYO15B MYO18A MYO1B MYO1C MYO5A NACA NCBP2 NCOR2 NDUFAF4 NDUFS1 NDUFS5 NDUFS6 NDUFV2 NME4 NMT1 NOD1 NONO NOP10 NPM1 NPM3 NTPCR NUCLEOLIN NUDT21 NUFIP2 NUMB NUMBL NUP210 OFD1 PA2G4 PABPC1 PABPC4 PABPN1 PAWR PCBP2 PDIA6 PECR PFN2 PGAM5 PHB1 PHB2 PHF5A PIAS4 PICALM PLBD1 PLEC PLS3 PMPCA PMPCB PNN POLDIP3 POTEI PPIA PPIB PPP1CA PPP1CB PPP1CC PPP1R12A PPP1R18 PPP1R9A PPP1R9B PRDX1 PRDX4 PRPF8 PRRC2B PRRC2C PTBP1 RAB10 RAB11FIP1 RAB34 RAB6B RACK1 RAI14 RALY RBM14 RBM8A RBMX RNPS1 RPL10 RPL10A RPL11 RPL12 RPL13 RPL13A RPL14 RPL15 RPL17 RPL18 RPL18A RPL19 RPL21 RPL22 RPL23 RPL23A RPL24 RPL26L1 RPL27 RPL27A RPL28 RPL29 RPL3 RPL30 RPL31 RPL32 RPL34 RPL35 RPL35A RPL36 RPL37A RPL38 RPL4 RPL5 RPL6 RPL7 RPL7A RPL7L1 RPL8 RPL9 RPLP0 RPLP1 RPLP2 RPN1 RPN2 RPS10 RPS11 RPS12 RPS13 RPS14 RPS15A RPS16 RPS17 RPS18 RPS19 RPS2 RPS20 RPS23 RPS24 RPS25 RPS26 RPS27 RPS27A RPS28 RPS29 RPS3 RPS3A RPS4X RPS5 RPS6 RPS7 RPS8 RPS9 RRBP1 RTCB RTRAF RUVBL1 RUVBL2 S100A10 S100A9 SAP18 SARS2 SCRIB SEC13 SENP7 SERBP1 SERPINE1 SF3B3 SF3B4 SF3B5 SFPQ SH3BGRL SH3BGRL2 SKA1 SKA2 SKA3 SKP1 SLC25A6 SLC3A2 SLIRP SNRNP200 SNRNP40 SNRPA SNRPA1 SNRPC SNRPD1 SNRPD2 SNRPD3 SNRPE SNRPF SNRPG SNRPN SPATA31E1 SPECC1L SPTAN1 SPTBN1 SPTBN2 SRP14 SRP9 SRSF3 STAU1 STOML2 SVIL SYNCRIP TAF15 TARDBP TBL1XR1 TFAM THOC1 THOC2 THOC3 THOC6 THOC7 THRAP3 TIMM13 TIMM8A TJP1 TKT TLR4 TMA16 TMEM33 TMOD3 TONSL TOP2A TPM1 TPM2 TPM3 TPM4 TPR TRIM56 TSLIG3A TUBA1C TUBB TUBB4B TUFM TWF1 TWF2 TXN TXNDC5 UACA UQCRC1 UQCRC2 USP33 UTP20 VASP VIM WDR1 WDR5 WTAP XRN2 YBX1 YWHAE YWHAG YWHAQ YWHAZ ZNF185 ZNF706 ZNF761
